Paper: PMC10742327
Gene lists read by software from the paper's tables and supplementary files (Rummagene). Names were converted to human gene symbols, whatever the organism studied; row order is not kept.

Column: cimb-45-00615.nxml--Gene_Symbol
Caption: 1 April 2023. The most common exosomal proteins and their functions are summarized in **Table 1**  Most frequently identified exosomal proteins due to ExoCarta data (as of April 2023)CD9HSPA8PDCD6IPGAPDHACTBANXA2CD63SDCBPENO1HSP90AA1TSG101PKMLDHAEEF1A1YWHAZPGK1EEF2ALDOAHSP90AB1ANXA5
Genes (20): ANXA2, GAPDH, TSG101, HSP90AA1, YWHAZ, LDHA, CD63, SDCBP, HSPA8, ALDOA, CD9, EEF2, PKM, ENO1, ANXA5, ACTB, PGK1, PDCD6IP, EEF1A1, HSP90AB1
